Source: Rummagene, which extracts columns of genes from supplementary tables. Genes are given as human symbols even where the study used another organism, and not in the table's order.

Genes (49): HELB, TFAP4, PCF11, WNT5B, GNL3L, AATF, ST3GAL4, OVOL1, NKX6-1, HMGB3, KIAA0040, STAG2, ANGPT2, GLI2, ZFYVE21, THBS3, PLCD3, SMS, IDO1, MME, SPATS2, TENT5A, ESM1, TAF3, SPSB3, PHYHIP, ARL5B, ENTREP1, SLC60A2, MICOS10-NBL1, LRP6, APLN, LCP2, ERAP2, ETV1, SIRPA, C2, MS4A7, TBX6, GOLT1B, LRRC58, ZBTB7C, RGS16, ATF3, RGL2, DLK2, FABP6, ULK3, TOP1
Column: TACS_28_2417458.nxml-Table_1-Gene_Symbol1; TACS_28_2417458.nxml-Table_1-Official_symbol2

Genes (262): PHYHIP, RPL37, PSMD6, EFCAB7, CPVL, CTF1, CD300LB, PADI4, ERAP2, B3GNT2, TRIM9, MICOS10-NBL1, TMEM74B, TMEM270, CBR4, FAM163B, TSPYL6, NDUFA1, CSNK1G3, SP140L, MYO3A, RAB34, ACTN3, APOOL, LAMP2, GZMA, KDM4D, ALOX5, MME, AKAP3, ZBTB7C, TMEM41B, DNAJC28, EEIG1, GLI2, MT2A, ESM1, MCTS1, CACNG8, MT1E, CCT4, ZFYVE19, PCF11, ROGDI, ZFYVE21, ZG16, SLC60A2, COQ4, SMC1B, CD48, JUN, VPREB3, OR2A7, APOO, LRRC58, GOLT1B, PICK1, CD3D, UBE2B, TREML2, ZNF600, CRYBA2, VTI1B, AXIN1, PRPF4, COL25A1, AATF, DNAJC5B, UFSP2, LMBRD1, NKX6-1, LTA, BCLAF3, SMS, SPATS2, MAGEA9B, TLR3, MICOS13, TRMT2A, FOS, HMGB3, MAP1LC3B, HSDL1, COX7B, OVOL1, H3C12, EFNA1, SPSB3, FAM8A1, RBBP7, ACTR1B, NDFIP1, F3, STK16, MS4A4A, PAEP, APOBR, CLK1, ETV1, CARNS1, KIAA0040, KANTR, GNRH1, TOP1, NOTUM, FER1L5, LIME1, TP53TG3C, MS4A7, RGS16, KAT2A, PLCD3, KYAT3, STRADA, MRPS26, ERO1B, MOB4, AQP8, BCAP31, TDP2, KRI1, GPR42, APAF1, DLG5, TMEM74, PKD2L1, FAM114A1, TUBB4B, ATF3, FABP6, REC114, ZFP91, TIGD3, EVA1C, LCNL1, NOL7, WNT5B, CRIP2, PCDH11X, C2, MRPS18B, KCP, FAAH2, TMEM250, MBIP, NYAP1, SCML1, KCTD8, RING1, TENT5A, HCCS, RAPGEF5, CCNJL, TMC3, CFAP52, ATP6V0D2, ENTREP1, CLEC18A, GRPEL2, ZCWPW1, PTPA, CHP2, ACTR2, GNPTG, LRFN5, ARRDC3, MAFA, MLX, TERT, GPR135, TMEM177, BOLL, LCP2, TAF3, ZNF711, PRDX4, PBDC1, B3GLCT, POP5, GGA1, AIFM1, PIGA, OLIG1, SERPINC1, GNL3L, TOM1L2, ISX, HEXIM2, NMBR, HPS4, PHF8, RCL1, ZNF586, ABCA7, SNX19, COA8, IDO1, ULK3, CTAGE15, METTL2A, IGBP1, UCHL3, FHIP2B, GPER1, THBS3, APLN, CORO2B, NBL1, AGAP3, GCAT, TMEM223, ARL5B, SIRPA, SRXN1, HELB, TADA2B, SLC23A2, ERVV-1, FGL1, SLC25A5, TFAP4, ACSF3, ZNF165, PJVK, CFAP97, NDUFAF5, MS4A15, TBX6, TNNC2, GPR82, TUBA3E, PSMA2, CRNKL1, CAVIN1, VSTM5, PIN4, OXCT2, H2BC14, ABRAXAS2, COX6B2, PLIN2, ASRGL1, ST3GAL4, NCBP2AS2, TJAP1, MNMIP1, ANGPT2, NUDT18, CPSF4, TAF9B, DLK2, SERPINA10, YAP1, IER2, SCARF1, CDK5R2, LRP6, RGL2, NEURL1, STAG2, MS4A6A, NAT8
Column: TACS_A_2417458_SM8612.xlsx-Table_S2-Unnamed_1

Paper: PMC11536669
